Paper: PMC7724637
Gene lists read by software from the paper's tables and supplementary files (Rummagene). Names were converted to human gene symbols, whatever the organism studied; row order is not kept.

Column: v1.xml-Table_1-Substrate
Genes (25): MAVS, TRPV4, GLI1, SUFU, STAM, LATS1, ERBB3, FOXO1, LRP6, BRAF, TAB1, CFLAR, ITCH, BCL10, ARHGAP24, ITSN1, ERBB4, PTPN6, YAP1, PTCH1, TXNIP, KLF10, JUNB, SIRT6, DVL1

Column: v1.xml-Table_2-Upstream_regulator
Genes (8): AKT1, USP9X, YOD1, FYN, LDLRAD3, MAPK8, ATM, N4BP1
